Paper: PMC3306826
Gene lists read by software from the paper's tables and supplementary files (Rummagene). Names were converted to human gene symbols, whatever the organism studied; row order is not kept.

Column: 1476-4598-11-8.nxml--miR-10a_gene_targets_predicted_by_miRanda_TargetScan_and_PicTar
Caption: miR-10a targets. Several resources were utilised to compile this catalogue (as indicated in Table **2**)  miR-10a targets in pathways of potential relevance to AMLn = 53KLF4NCOA6PURBRASGRP4
Genes (11): ABTB3, ACTG1, ANKRD12, ARNT, ASXL1, BCL2L2, BCL6, CNNM4, CTDSPL, DAZAP1, NACC1

Column: 1476-4598-11-8.nxml--Unnamed_1
Caption: miR-10a targets. Several resources were utilised to compile this catalogue (as indicated in Table **2**)  miR-10a targets in pathways of potential relevance to AMLn = 53KLF4NCOA6PURBRASGRP4
Genes (11): DOCK11, DVL3, ELAVL2, FHL3, FXR2, GRM3, GTF2H1, HNRNPK, HOXD10, ID4, IL1RAPL1

Column: 1476-4598-11-8.nxml--Unnamed_2
Caption: miR-10a targets. Several resources were utilised to compile this catalogue (as indicated in Table **2**)  miR-10a targets in pathways of potential relevance to AMLn = 53KLF4NCOA6PURBRASGRP4
Genes (11): MAPRE1, NAA15, NCOA6, NCOR2, NR4A3, NR5A2, PAFAH1B1, POPDC2, PURB, RAP2A, RB1CC1

Column: 1476-4598-11-8.nxml--Unnamed_3
Caption: miR-10a targets. Several resources were utilised to compile this catalogue (as indicated in Table **2**)  miR-10a targets in pathways of potential relevance to AMLn = 53KLF4NCOA6PURBRASGRP4
Genes (11): SDC1, SLC25A1, SLC38A2, SMAP1, SON, SRSF1, SVOP, TFAP2C, USF2, WNK3, ZMYND11

Column: 1476-4598-11-8.nxml--Cancer_Census_Genes
Caption: miR-10a targets. Several resources were utilised to compile this catalogue (as indicated in Table **2**)  miR-10a targets in pathways of potential relevance to AMLn = 53KLF4NCOA6PURBRASGRP4
Genes (11): ARNT, BCL6, CDK4, CREBBP, ERBB2, ERCC3, FANCD2, FOXO3, FUS, HMGA2, MLLT10

Column: 1476-4598-11-8.nxml--KEGG_AML
Caption: miR-10a targets. Several resources were utilised to compile this catalogue (as indicated in Table **2**)  miR-10a targets in pathways of potential relevance to AMLn = 53KLF4NCOA6PURBRASGRP4
Genes (11): MLLT6, NF2, NONO, NR4A3, PDE4DIP, PIK3CA, PTEN, RARA, RECQL4, SSX2, WRN

Column: 1476-4598-11-8.nxml--KEGG_cell_cycle
Caption: miR-10a targets. Several resources were utilised to compile this catalogue (as indicated in Table **2**)  miR-10a targets in pathways of potential relevance to AMLn = 53KLF4NCOA6PURBRASGRP4
Genes (5): BAX, BCL2L11, CASP9, FOXO3, IRAK4

Column: 1476-4598-11-8.nxml--G_O_C_-myeloid_related
Caption: miR-10a targets. Several resources were utilised to compile this catalogue (as indicated in Table **2**)  miR-10a targets in pathways of potential relevance to AMLn = 53KLF4NCOA6PURBRASGRP4
Genes (6): CCNB3, CDK4, CDKN2A, CREBBP, ORC1, ORC2
